Paper: PMC11651076
Source: Rummagene, which extracts columns of genes from supplementary tables. Genes are given as human symbols even where the study used another organism, and not in the table's order.

Column: bctt-16-913.nxml-Table_5-Gene
Genes (47): APC ARID1A ARID2 ATM ATRX BRCA2 CDKN2A CREBBP CTNNB1 EGFR EPHA5 ERBB4 FAM135B FAT1 FAT3 FAT4 FBXW7 GLI2 GLI3 GRIN2A KMT2A KMT2C KMT2D KRAS LRP1 LRP1B LRP2 MUC16 NF1 NOTCH1 NOTCH3 PBRM1 PIK3CA PREX2 PRKDC PTEN RB1 ROS1 SETD2 SLIT2 SMAD4 SMARCA4 SPEN SPTA1 TERT TP53 TTN
